Paper: PMC7490560
Source: Rummagene, which extracts columns of genes from supplementary tables. Genes are given as human symbols even where the study used another organism, and not in the table's order.

Column: mmc2.xlsx-Table_S1-Binary_Partner
Genes (187): ALKBH4, ANKFY1, APEX1, ARFIP2, ARPC1A, ARPC2, ARPC3, ARRB1, ASH1L, ATF1, ATF3, ATF5, ATF6, ATF6B, ATF7, ATM, BACH2, BAK1, BATF, BATF2, BATF3, BAZ1A, BAZ1B, BAZ2A, BAZ2B, BPTF, BRCA1, BRD1, BRD8, BRPF1, BRPF3, C4BPB, CAPZB, CASP7, CDC5L, CDK1, CEBPA, CEBPB, CEBPD, CEBPE, CEBPG, CERS2, CFAP299, CHUK, CLTC, COL16A1, COL4A5, CREB1, CREB3, CREB3L1, CREB3L2, CREB3L3, CREB3L4, CREB5, CREBL2, CREBZF, CREM, CSDE1, CSNK1A1, DBP, DDIT3, DDX41, DMTF1, EBF1, EBF2, EBF3, EFHD1, EGFR, EGR1, EHF, EIF3J, EIF4EBP1, ELF1, ELF2, ELF3, ELF4, ELF5, ELK1, ELK3, ELK4, ERF, ERG, ESRRB, ETS1, ETS2, ETV1, ETV3, ETV3L, ETV4, ETV6, ETV7, FBXW7, FEV, FLI1, FN1, FOS, FOSB, FOSL1, FOSL2, FXYD2, GABPA, GATA1, GATA4, GRB2, GSTT2, GSTT2B, HAUS6, HCFC1R1, HEY2, HLF, HNRNPR, IRF1, IRF2, IRF9, KAT2A, KAT2B, KPNA2, KPNA4, KRTAP5-5, LEF1, LRRFIP1, LRRFIP2, MAP2K6, MAPK3, MBTPS1, MED25, MITD1, MYB, MYBL2, MYSM1, NFAT5, NFATC1, NFATC2, NFATC3, NFATC4, NFE2L1, NFE2L3, NFIL3, NRF1, PATZ1, PIK3CG, PLK1, PRKACA, PRKCB, PRNP, RAD50, RAPGEF4, RBBP4, RBBP7, RBPJ, REL, RELA, RELB, SKP2, SMAD1, SMARCC1, SMARCC2, SMC4, SMG1, SNAPC4, SNRPB, SP1, SP140, SPDEF, SPI1, SPIB, SPIC, SRPK3, STAT3, STAT5A, STK38, SUMF1, TADA2A, TAF1, TAF1L, TBP, TCF7, TCF7L1, TCF7L2, TEF, TFAP2A, TRIM33, TRIM66, XBP1, ZBTB24, ZMYND8, ZNF396

Column: mmc2.xlsx-Table_S3-Binary_Partner
Genes (43): ARPC2, ATF3, ATF4, ATM, CASP1, CASP3, CDKN1A, CREBBP, CSNK2A1, DDIT3, EIF2AK3, EP300, ETS2, ETV1, ETV4, ETV6, FOSB, FOSL2, GATA1, GRB2, GSK3B, IRF1, IRF2, KAT8, KDM1A, KEAP1, KPNA3, LEF1, NCOA3, NCOR2, PRKCA, PRMT1, REL, RELA, SP140, STAT3, SUMO1, TBP, TEF, TNNT1, TRIM24, UBE2E2, ZBTB24
